Paper: PMC12207245
Gene lists read by software from the paper's tables and supplementary files (Rummagene). Names were converted to human gene symbols, whatever the organism studied; row order is not kept.

Column: CAM4-14-e71005.nxml-TABLE_1-Genes
Genes (24): ATP5F1C ATP5F1E ATP5MC1 ATP5MC3 ATP5PF ATP5PO COX5A COX5B COX6A1 COX6B1 COX7A2 NDUFA1 NDUFAB1 NDUFB3 NDUFB5 NDUFB9 NDUFV3 PRDX1 PRDX2 PRDX4 PRDX5 SDHC UQCRB UQCRH

Column: CAM4-14-e71005-s003.docx-0-GAPDH
Genes (15): ATP5F1A GAPDH MT-ATP6 MT-CO2 MT-ND2 NDUFB8 NRF1 POLRMT PRDX6 SDHA SDHB TFAM TFB1M TFB2M UQCRC2
